Gene lists read by software from the paper's tables and supplementary files (Rummagene). Names were converted to human gene symbols, whatever the organism studied; row order is not kept.

Genes (11): ANXA2 EZR LGALS3BP MMP2 NME1 PKM PLAU SERPINE1 SERPINI2 TGFBI UCHL1
Column: v1.xml-Table_1-Abbreviation

Genes (9): ANXA2 EZR LGALS3BP NME1 PKM SERPINI2 TGFBI UCHL1 VIM
Column: v1.xml-Table_2-Protein

Paper: PMC3086313
